Source: Rummagene, which extracts columns of genes from supplementary tables. Genes are given as human symbols even where the study used another organism, and not in the table's order.

Genes (8): ABL1, FKBP1A, PPIA, PPIB, PPIC, PPIF, PSMD1, TUBA4A
Column: 13326_2014_Article_216.nxml--GeneSymbol
Caption: druggable targets that target four biological processes that (among others) are impaired in HD [**2**]  Drug target results from the data integration queryABL1FKBP1APPIFPPIAPPIBPPICTUBA4APSMD1

Paper: PMC4603842
